Paper: PMC6258881
Source: Rummagene, which extracts columns of genes from supplementary tables. Genes are given as human symbols even where the study used another organism, and not in the table's order.

Column: fneur-09-00982.nxml--Healthy_control
Caption: motor, verbal, communication and arousal function, with the total scores ranging from 0 to **2**  Demographic characteristics of the 11 healthy controlsC1C2C3C4C5C6C7C8C9C10C11
Genes (8): C5, C7, C2, C3, C6, C4A, C9, C12orf57
